Paper: PMC13680609
Gene lists read by software from the paper's tables and supplementary files (Rummagene). Names were converted to human gene symbols, whatever the organism studied; row order is not kept.

Column: 41467_2026_77792_MOESM1_ESM.pdf-3-RBP
Genes (10): YBX2, PABPC5, PPRC1, RBM8A, CPEB2, CPEB4, G3BP2, RBM4B, ELAVL2, U2AF2

Column: 41467_2026_77792_MOESM3_ESM.xlsx-204_genes_for_secondary_screen-ABI1
Genes (202): ARHGAP21, LUC7L2, NR2C1, PPP1R2, PPIP5K2, NUP214, YTHDF2, SPEN, MRGBP, PPP1R10, H3C11, ZSWIM8, YTHDC2, ALOX5, AFF4, SCAF4, ASB2, HRAS, SSBP4, HIRA, RPP30, HDGFL2, SAFB, GAPVD1, NCBP1, CLCC1, JPT1, TCP1, ZFP36L2, INTS1, KAT7, RFX7, TAL2, HNRNPK, TERF2, ZC3H4, NUP133, SRSF6, FRYL, EPS15L1, USP47, RACGAP1, XPO4, CNOT4, ZNF638, EP300, FOS, GATAD2A, MDC1, EIF2AK2, JUNB, RBFOX2, NFAT5, DAB2IP, RANBP2, FASN, ACIN1, RAC1, PAK2, KDM3B, PHF14, NCOR2, CRY2, ZC3H13, KIAA0930, FIP1L1, HCFC1, NUP42, NUP98, ELK1, PUM1, IRF2BP2, NT5C, ZC3HC1, MAPK1, COPS6, ATP1A1, KDM2A, ENO1, PAK4, EIF2AK4, YTHDC1, ZNF609, ZFC3H1, MARK2, NAV1, POM121, SRRM1, MYO18A, UBAP2L, SRPK2, NUP50, MYC, KMT2B, PABPN1, COPA, BRAF, SAP130, RFX1, H3-3B, E2F4, LRCH3, CPEB4, H3C4, INCENP, NUP153, POM121C, IWS1, TJP1, LUC7L3, SAMD1, PKP2, PPP1R18, DNAJC5, ARHGEF17, CGNL1, CSNK1A1, APBB1, ARHGEF11, MPRIP, USP32, MARCKS, REXO1, PIK3R2, UBTF, PTDSS1, MAPK3, INTS3, HNRNPD, RBM15, GATA6, ARFGAP2, H3C8, GIGYF1, INTS10, WNK1, SLTM, PCBP2, BAIAP2, CTDSPL2, RANBP1, SREK1, PHAX, MAST1, PTPN13, TXLNG, DHX8, ATG16L1, LSM14A, HUWE1, METTL3, ZNF281, JUND, SQSTM1, MCRS1, RBM15B, PDE4C, RNF126, SAFB2, ADAR, SORBS3, PPP2R3A, H3C6, XRN2, DDX17, STAT3, SCAF11, IARS1, MRTFB, AHCTF1, NR0B2, EML3, TBC1D16, PNN, ADRM1, KHDRBS1, ARHGEF7, TPR, HID1, RSRC2, MAPK14, RPUSD2, EIF2B5, NUCKS1, ECPAS, SRSF1, RAMAC, ANP32A, CEP131, CARMIL1, SYMPK, DHX16, ATXN2L, CPSF6, POLR2M, ZNF148, TCF12, PRKACA, TNRC6B, PIK3C2A, CLASP2, PEA15

Column: 41467_2026_77792_MOESM3_ESM.xlsx-Early_high_vs_presort-204_genes_for_secondary_screen; 41467_2026_77792_MOESM3_ESM.xlsx-Early_low_vs_presort-204_genes_for_secondary_screen; 41467_2026_77792_MOESM3_ESM.xlsx-Early_high_vs_low-204_genes_for_secondary_screen; 41467_2026_77792_MOESM3_ESM.xlsx-Late_high_vs_presort-204_genes_for_secondary_screen; 41467_2026_77792_MOESM3_ESM.xlsx-Late_low_vs_presort-204_genes_for_secondary_screen; and 18 more
Genes (203): PTPN13, APBB1, PPP1R18, WNK1, ARHGEF11, SAMD1, ZC3H4, TXLNG, KHDRBS1, SLTM, MAPK1, H3C6, ALOX5, NT5C, HID1, KIAA0930, ADAR, ZNF609, TPR, INTS10, ANP32A, ZNF148, LUC7L2, RBFOX2, NCBP1, PAK4, PPP1R2, BAIAP2, PPP2R3A, ELK1, CTDSPL2, LRCH3, PKP2, ASB2, KDM2A, NUP133, TERF2, YTHDF2, RPUSD2, YTHDC2, ZC3H13, ENO1, CEP131, TCP1, ZFP36L2, RBM15B, KAT7, RFX1, SORBS3, UBTF, PAK2, STAT3, IRF2BP2, RFX7, CPSF6, LUC7L3, XPO4, KMT2B, ATXN2L, SSBP4, SCAF11, KDM3B, INCENP, JUND, MAPK14, HIRA, NUCKS1, CLCC1, ZNF281, RSRC2, FIP1L1, GATA6, E2F4, PIK3C2A, H3C11, EPS15L1, FRYL, ARFGAP2, RPP30, TCF12, NR2C1, USP32, NUP42, RACGAP1, PABPN1, PDE4C, PEA15, MCRS1, NUP153, CNOT4, AFF4, JUNB, FOS, EIF2AK2, JPT1, PPP1R10, XRN2, PUM1, ZSWIM8, SAFB, HDGFL2, NR0B2, ZNF638, H3C8, MAST1, ARHGAP21, SREK1, INTS1, RANBP2, SRSF1, COPS6, CSNK1A1, CGNL1, DNAJC5, MRTFB, SQSTM1, SAP130, ARHGEF7, ADRM1, EIF2B5, YTHDC1, MARK2, FASN, POM121, RNF126, PPIP5K2, AHCTF1, ATG16L1, EP300, HCFC1, MAPK3, MARCKS, PNN, POLR2M, MRGBP, NFAT5, CRY2, PHF14, HRAS, TJP1, USP47, GAPVD1, DDX17, PTDSS1, ZC3HC1, PIK3R2, MDC1, ABI1, TBC1D16, REXO1, INTS3, HNRNPK, RAC1, GIGYF1, EML3, NCOR2, BRAF, DHX8, IWS1, SYMPK, SRPK2, TNRC6B, RAMAC, SRSF6, NUP214, ECPAS, CLASP2, SAFB2, PCBP2, H3C4, HUWE1, ARHGEF17, COPA, DHX16, IARS1, SRRM1, SCAF4, NAV1, CPEB4, GATAD2A, LSM14A, MYC, CARMIL1, PRKACA, NUP98, SPEN, PHAX, ATP1A1, UBAP2L, MPRIP, H3-3B, RBM15, ZFC3H1, HNRNPD, TAL2, RANBP1, ACIN1, MYO18A, NUP50, EIF2AK4, DAB2IP, METTL3, POM121C

Column: 41467_2026_77792_MOESM4_ESM.xlsx-rare_GFP_early_high_vs_pre-10_hits_identified; 41467_2026_77792_MOESM4_ESM.xlsx-rare_GFP_early_low_vs_pre-10_hits_identified; 41467_2026_77792_MOESM4_ESM.xlsx-rare_GFP_early_high_vs_low-10_hits_identified; 41467_2026_77792_MOESM4_ESM.xlsx-rare_GFP_late_high_vs_pre-10_hits_identified; 41467_2026_77792_MOESM4_ESM.xlsx-rare_GFP_late_low_vs_pre-10_hits_identified; and 7 more
Genes (10): POM121C, PUM1, HNRNPD, CSNK1A1, ATXN2L, SAFB, MAPK1, POM121, PABPN1, ZFC3H1

Column: 41467_2026_77792_MOESM6_ESM.xlsx-Codon_Bias_of_97_targets-gene; 41467_2026_77792_MOESM12_ESM.xlsx-Fig_7b-gene; 41467_2026_77792_MOESM12_ESM.xlsx-Fig_7c-Unnamed_1; 41467_2026_77792_MOESM12_ESM.xlsx-Fig_7d-Unnamed_1; 41467_2026_77792_MOESM12_ESM.xlsx-Supp_Fig_19-Unnamed_1; and 6 more
Genes (97): CARMIL2, CIP2A, RBM33, FMC1, PPP1R3F, DCAF1, ZNF654, MELK, USP32, TM2D1, VAMP2, OGA, PIGW, NCBP2AS2, JMJD6, RTL8A, PTBP2, CHML, SMIM8, TIMM29, ARL10, MAF, TRNT1, ACYP1, ZSWIM1, ARV1, GATD1, CADM4, IFIT5, STMN3, MKRN3, EIF4ENIF1, C11orf68, HOXC9, RC3H1, FITM2, TSPYL4, UFSP1, PGM2L1, MBLAC1, DOCK4, ATAT1, DNAJC2, PFN2, TTC14, ZBED8, MRPL36, FUBP1, ZNF608, VPS45, USP24, ANKRD63, RADX, TUG1, C1GALT1C1, FRYL, ARFGEF2, TRAPPC5, RBM26, AP5B1, ANXA1, PURB, B3GAT3, SRSF5, EXOSC3, RAB39A, ABHD14B, MIMS2, FAHD1, PLPP6, ZNF594, AGO2, FOXC1, GBF1, UBR1, PDF, NUP42, FIRRM, PEX6, ZRANB2, STXBP5, DCAF16, WNK3, PSME4, CAMSAP2, RANBP6, MSANTD2, HOXB6, CHAC2, PPP1R3E, SPRYD4, KIF5A, LIPE, TIGD1, RTL8C, ADAMTS1, JRK

Column: 41467_2026_77792_MOESM12_ESM.xlsx-Fig_7c-Unnamed_3; 41467_2026_77792_MOESM12_ESM.xlsx-Fig_7d-Unnamed_3; 41467_2026_77792_MOESM12_ESM.xlsx-Supp_Fig_19-Unnamed_3; 41467_2026_77792_MOESM12_ESM.xlsx-Supp_Fig_19-Unnamed_12; 41467_2026_77792_MOESM12_ESM.xlsx-Supp_Fig_21-Unnamed_3; and 3 more
Genes (455): WDR45B, ZNF773, ETFRF1, EXOSC3, RMND5A, SLC25A36, FBXO3, THOC2, NAE1, RTL8A, WDR62, SMIM8, HOXC9, SYDE1, RANBP6, ARL10, MED23, SYN1, MRNIP, ATP6V0A1, SMIM26, DYNC1LI2, C11orf68, NMD3, ZRANB2, DROSHA, CCND2, RAPGEF5, PCDH9, ATP6V1E1, PLEKHF1, HLTF, CYLD, FMC1, ECT2, LIPE, P3H1, OTUD5, TNRC6A, FOXC1, DUSP11, AP5B1, MFSD8, MTMR6, R3HDM4, PPFIA1, FCHO2, OBI1, TNRC6C, APC, TSEN34, ABCC5, CNNM4, PPP1R3E, OCRL, C7orf25, GBF1, ELOVL4, DHX29, DCAF1, CAPN7, GTF2H2, PHF5A, TOP3B, JAGN1, KIF5A, CNN2, ZNF622, TANC1, SEC24B, POLE, MGAT5, HOXD11, DDHD2, PPP1R10, LRRC8C, RAD54L2, TARS3, AKAP11, MIMS2, PPP4R3A, ARFGEF2, ORC3, ANTXR1, ACYP2, DHX16, SIMC1, PAN3, ARV1, PSME4, FITM2, APBB1, OSBPL2, RAB4A, MAP3K7, DMWD, WDFY3, RIOK1, ABHD13, CRTAP, TSHZ1, BCL2L2, NAA30, SMURF2, CCNA2, ORC4, U2SURP, EXOSC9, STXBP5, UFSP1, C3orf38, BTBD9, IBTK, TAPT1, ACYP1, UBLCP1, SRSF5, ARHGAP21, TSPYL4, B3GALT6, MSMO1, SALL1, DNAJC2, OGA, SEC24A, KHDC4, SLC25A14, SETD5, PNISR, KLHL42, ZC3H11A, CREBBP, NUDT14, FBXO9, SPECC1L, MKRN3, FSTL1, AP3D1, B3GNT2, ABHD14B, MTCL2, MELK, PURB, ALKBH1, WDR83, MEX3A, ZNF277, DOP1A, PEAK1, SEC23B, ANKRD63, EXOSC10, OSBPL11, ATAT1, SHCBP1, ASPM, QSOX2, CHAC2, PLD6, NCBP2AS2, GNL3L, DST, CYB5R4, PIAS1, FOXJ3, ZBED8, UBE2Z, KLC1, SCNM1, WNK3, STMN3, ASAH1, FLNA, MSANTD2, ALG3, NF1, GAN, ANXA1, SHPRH, ATP6V0C, RBM26, FHIP2A, PIP5K1C, TUG1, FBXO44, PHF20L1, LSG1, GATD1, IFIT5, NGLY1, DDB1, MAST3, UBR1, RC3H1, RDH10, EIF4E2, PLEKHH3, CADM4, ZBTB39, LCMT2, SPDL1, USP34, CCNH, MAPK8, UBR2, ENDOG, ZUP1, ARFGEF3, INTS15, PGM2L1, TMEM186, ORC5, FNIP1, DGKD, LRP11, IPO7, FIRRM, EPHA2, TMEM59, ANKRD28, PEX6, CIP2A, BCL2L1, USP24, SLC22A5, MRPL36, TM2D1, BTAF1, MARCHF5, PTPN1, PSMG3, CASP2, DHX34, KBTBD8, NSUN5, BICC1, BRF1, IPO13, MORF4L1, FAM219B, CDC6, RETREG3, CMTM6, TMEM132A, ICMT, JRK, PTBP2, PLD3, EIF4ENIF1, LTN1, LEPROTL1, PIGW, C2CD3, DCAF16, MEX3B, MIGA1, RAD51C, CSNK2A1, LAPTM4A, BICD1, SYN2, DUSP14, ROBO1, FRYL, DNAJC13, MARCHF7, HDAC1, IP6K1, ZNF594, COG2, DHX36, FAHD1, C1GALT1C1, LRRC8A, SLC12A7, RADX, MTMR10, ARHGAP5, NKIRAS1, SPTY2D1, PIP5K1A, AMBRA1, YRDC, NDRG3, NUP42, USP32, RTL8C, DDX39B, ACTR8, DIS3L, TIGD1, VPS45, THEM4, RBM33, CLK1, KAT8, GPAT4, UBR3, AFF4, ELOVL6, PANK3, FAM193A, TRNT1, SDAD1, PDLIM2, EPHX2, IPO8, PRPF39, SQLE, JMJD6, KCTD10, EXT2, CASP8AP2, RGPD8, PRPF38B, TBCE, ATAD3B, WHAMM, FBXL18, RBM27, RIOK2, FAM120B, SACS, MAF, MIIP, RAB39A, CHML, LENG8, ZNF608, CAMSAP2, MORF4L2, TTC14, GCFC2, HEATR3, FBXO7, ERP44, RGP1, ATP1A3, AGO2, ADAMTS1, RNFT1, RTN1, HRAS, C10orf88, CNOT7, NSUN2, MBLAC1, KIF5C, AKAP8L, MRS2, APOOL, FOXO1, MNAT1, KBTBD6, CARMIL2, NUDT4B, COQ6, IGFBP2, GID4, PRRC2B, BCL11A, LUC7L3, LARP6, MSX2, PYGB, SATB1, DIPK2A, ATR, SLC25A29, TRIO, DNAJC30, VAMP2, CRMP1, GRK6, IFT122, METTL18, TOPBP1, PDXP, HELQ, DOCK4, MTMR2, MOCS3, SPRYD4, ZCCHC3, ANKRD13C, ATP13A3, TAB2, SYVN1, B3GAT3, HABP4, AGFG1, FEM1B, PIK3C2A, PTPN3, TROAP, TIMM29, PFN2, PPP2R2A, YTHDF2, SLC35E1, POFUT2, SLC30A7, BRIP1, PPP1R3F, ZSWIM1, DDHD1, THAP4, NDFIP2, MTMR8, CIC, PTOV1, ADO, AP4B1, TMEM223, RAVER2, TRRAP, SMAD4, TNRC6B, NCAPG2, IFFO1, GPATCH2, HOXA9, DHX38, ZZEF1, SCAI, CIBAR1, CNOT10, MKLN1, TRAPPC5, C2orf69, PPP2R2D, ZNF654, MTMR9, EXOG, FABP3, PDF, SDHAF1, CNOT1, MFGE8, DCAF4, PPME1, PLPP6, ZCCHC2, NCKIPSD, GPATCH11, FBXO46, PCID2, EIF2AK4, MARK3, HMGCS1, DCAKD, ATG4B, ALG2, FUBP1, HOXB6

Column: 41467_2026_77792_MOESM12_ESM.xlsx-Fig_7c-Unnamed_5
Genes (484): FKBP7, CACNA2D2, YTHDC1, EXOSC3, VPS45, CLSPN, DHX9, NFIB, NFIX, BCKDHA, VPS4A, UTP20, FLVCR1, TAPBP, TUBB2A, FAM91A1, MEPCE, A1BG, ING5, NUP155, SPATA33, ZNF594, ZNF250, XTBD1, C22orf39, PPP6R1, NDUFB6, TMEM167A, PCLAF, SDF2L1, DHFR, RIMOC1, RBM19, AHDC1, CRELD1, COMMD8, MICOS10, CCDC39, IL17RA, APOA1, RBM15, MCOLN1, WDR4, RNASEH2A, BECN1, PIGW, ZC3H18, HCFC1, ACAD8, FASTKD5, BAG5, ACTL6A, ARSB, DNAJB4, H3C12, LIN7C, MIB2, CHAC2, MRPL13, EIF4ENIF1, ZBED8, NBEAL1, RBM33, H4C16, PDIA3, CSTF2, IFIT5, SLC1A3, PCF11, ALYREF, ACYP1, AGO2, ATP6V1H, FIZ1, ZSWIM1, TEFM, RFXAP, NDUFAF6, LIPE, STXBP5, FMC1, CENPO, STMN3, TRNT1, ARID5B, UCHL1, HEXIM1, RPP14, C1GALT1C1, DNAJC2, FBXL8, RBKS, PIGL, ZNF852, PSME4, FBXL2, ANKRD10, RMND1, SPIN2B, TIMM29, LAMP1, MAP1A, ALOX12, HNRNPR, PIK3R4, SMIM8, FOXC1, COG8, MIMS2, CASTOR2, CIP2A, RAB39A, GDPGP1, EPHB3, ACTR10, RFT1, CLPTM1, HOXC6, PFN2, FAM120C, PGM2L1, CRIPT, PURB, TCOF1, TP53I3, MAF, LMNA, RBM12B, WDR37, MKRN3, RANBP6, RFX2, PSMD1, TANK, HSPA14, ARV1, PLPP6, SMIM12, PDCD6, TACC3, H4C4, PPP1R3F, GET3, GMEB1, ABHD6, RBBP5, RAB4B, CDC20, SLC25A53, DIP2A, NCBP2AS2, LRP2, NLK, TUG1, PSMD6, JMJD6, PXMP4, PBX3, HOXC9, TRA2B, PEX6, PGBD5, BLOC1S4, RAB3C, FAHD1, CHMP1B, DOCK4, ARPC1B, PDP2, EBNA1BP2, RCAN1, ZCCHC12, AKT1S1, ATAT1, UQCC1, UBA3, SAFB, SEC61G, PTRH2, SLC39A1, TCEA2, RNF25, MTURN, H4C12, FEM1A, AP4S1, PFDN6, BRWD1, HOXB6, UQCC5, CFAP99, DPM3, H3C10, POLR2K, C6orf120, TRA2A, PSMD2, UFSP1, MCM9, UBR1, CD82, CSTF3, CYCS, UBE2V1, SWSAP1, SEC61A2, RC3H1, LSR, RBM45, SYP, PRPF8, SSU72, SFMBT1, ANKRD63, CNRIP1, CLN5, NUP188, MPLKIP, COX20, TARDBP, PPP3CB, DNM1, INA, PRORP, SF3B5, MRPS17, ALDH1A2, BCAP29, ARL10, SCAND1, FRYL, ATP5IF1, WASHC5, SRSF5, TMPPE, CHST12, PRC1, KIF5A, SLC43A2, MAGEF1, GCSH, SPRYD3, HINFP, SHISA2, PDF, ATG16L1, KPNA1, TTC13, CDK19, SYMPK, H2BC26, ILKAP, ST3GAL2, EDC4, ZNF654, STUM, RTN4R, HOXA11, H4C2, ZBTB5, USP35, NR2F1, ZNF668, MCRIP2, SEC14L2, SEH1L, OIP5, PNN, VAMP2, BANP, RBM26, RRP12, NAGPA, HNRNPA2B1, RNASEH2C, ACTR3B, HINT2, DPH3, SLC39A3, SPC24, DCAF1, MTRF1L, TRPM4, RNPC3, YBEY, UGP2, BCCIP, RAB6D, MED12L, H4C11, CAMSAP2, SLIT2, MAGOHB, HPS1, CARMIL2, IFT70A, SNRPD3, TIMM8A, RTL8A, RTL8C, PIGM, VTI1A, RAB3B, C11orf68, PALM3, CHD3, MRPL57, LIG4, SLX4, CFAP410, ACAP1, ELAC1, CEMIP2, HNRNPH2, HSPH1, DNAJB11, MDN1, AP5B1, CCDC18, EXOSC6, TTC14, CAPN15, NOL9, EMC3, SHLD3, ZNF771, ZNF174, DYNLRB1, HNRNPM, GFOD2, H3C2, ARPC5, UBQLN2, TM2D1, LCP1, TNRC18, MYO1F, SCAF4, DNAJC28, GBF1, LRTM3, OGA, ARFGEF2, MICA, KLHL9, CAMKV, MRPL36, WDR5B, PNMA1, FBXO33, PSEN2, SPRYD4, TIGD1, DDT, EPG5, VPS33B, POMP, SQSTM1, RBMXL1, CLTC, JRK, CADM4, SLITRK3, CALR, DOLK, GPRIN1, GDAP1, B3GAT3, GDAP2, LTO1, SRRT, C2orf76, ABHD14B, MELK, TUB, MED27, FIRRM, XPNPEP3, PHIP, PIK3AP1, POLR1G, THAP10, ZNF552, DHRS1, NFIA, CHML, HOMEZ, MSANTD2, SRSF7, MBLAC1, C15orf61, NDUFAF1, USP24, HDHD2, HMOX1, HOXB8, SMNDC1, ATL1, RBM4, AFG2A, CENPM, TLE4, PTBP2, CEP89, TSPAN31, STK32C, ZNF580, MLLT11, SLC38A7, TSPYL4, HUWE1, DMAC1, C15orf40, FAM241A, MRPS28, NUP42, SF3B3, MAT2A, MED7, DDX39A, ZNF589, MMAA, U2AF2, USP32, NUDT6, NOVA2, SLC35B3, SLC2A6, GALNS, PSMG4, TYW2, FGFBP3, B9D2, WNK3, MUC16, PSMA3, NOP2, USP45, HOXB9, FUBP1, DPP9, WDR33, YAE1, DHX37, SLF2, PNO1, TRAPPC5, HNRNPA3, DIDO1, ZNF608, PXMP2, HGF, SBNO1, MAPRE1, UBFD1, MND1, RSRP1, HOXC11, CNPY2, GATD1, ADAMTS1, RADX, TEX261, VASP, PPP1R3E, UQCC6, MRPS14, ZNF419, PLPBP, PYM1, ZFPL1, TTC7A, HDGF, NBEA, FBN1, NKX3-1, SYPL2, POP5, ZRANB2, ANXA1, DCAF16, FITM2, RBM42, SFT2D1

Column: 41467_2026_77792_MOESM12_ESM.xlsx-Fig_7c-Unnamed_7
Genes (40): SPATA33, H4C11, ATAT1, FGFBP3, EMC3, UQCC5, PSEN2, ZBED8, H4C16, MUC16, TSPYL4, H4C12, BCKDHA, HGF, CRELD1, APOA1, DYNLRB1, H4C2, MBLAC1, OIP5, DDT, CFAP99, H2BC26, SPRYD4, SLC39A1, PXMP2, MEPCE, STK32C, ZNF771, H4C4, PCF11, H3C10, MND1, ALOX12, RAB4B, TIGD1, PIGW, LRTM3, ZFPL1, MICOS10

Column: 41467_2026_77792_MOESM12_ESM.xlsx-Fig_7c-Unnamed_9
Genes (19): UFSP1, TUG1, MKRN3, KIF5A, PIGW, ELOVL6, GATD1, TSPYL4, TIGD1, PPP1R3E, RTL8A, ZNF594, PPP1R3F, ZNF773, FABP3, MBLAC1, ATAT1, MRPL36, ZBED8

Column: 41467_2026_77792_MOESM12_ESM.xlsx-Supp_Fig_19-Unnamed_5; 41467_2026_77792_MOESM12_ESM.xlsx-Supp_Fig_19-Unnamed_14; 41467_2026_77792_MOESM12_ESM.xlsx-Supp_Fig_20-Unnamed_3; 41467_2026_77792_MOESM12_ESM.xlsx-Supp_Fig_21-Unnamed_5; 41467_2026_77792_MOESM12_ESM.xlsx-Supp_Fig_21-Unnamed_14; and 1 more
Genes (486): PNMA1, SYP, C15orf61, ZNF552, TRAPPC5, IFT70A, ZRANB2, SLC1A3, NFIB, NLK, HOXC11, NOP2, UQCC5, CLN5, SYMPK, MRPS17, USP35, NOVA2, GALNS, SRSF5, ANXA1, SEC61A2, FLVCR1, ZNF771, H3C10, ZNF608, FUBP1, MTRF1L, FOXC1, H4C4, MED27, DNAJC28, SLC43A2, TTC7A, VASP, RRP12, CAPN15, HOXC9, ST3GAL2, RAB6D, CARMIL2, LRTM3, TRNT1, ALDH1A2, OIP5, UFSP1, ZNF589, RNF25, B9D2, NUP42, NAGPA, HNRNPM, HSPH1, HNRNPR, LRP2, TRPM4, SSU72, RSRP1, DYNLRB1, PFN2, STXBP5, ARV1, TRA2B, ZFPL1, PHIP, CYCS, PIGL, C2orf76, MAT2A, SFT2D1, KIF5A, SF3B3, SLC25A53, HEXIM1, YTHDC1, PTRH2, RBMXL1, TTC14, PDIA3, TSPYL4, PXMP4, BAG5, XPNPEP3, NDUFAF1, DCAF16, FEM1A, LAMP1, EMC3, CRIPT, CADM4, CNPY2, HDGF, CDK19, H3C2, PCF11, FAM91A1, SPIN2B, FBXL2, MICOS10, JMJD6, WDR33, THAP10, RCAN1, EPHB3, CHML, TYW2, CFAP99, CHMP1B, CACNA2D2, ZNF668, CCDC39, RANBP6, H4C2, H4C16, IFIT5, CHAC2, ADAMTS1, RAB39A, CENPM, EBNA1BP2, NDUFB6, SEC14L2, FKBP7, GET3, COX20, TARDBP, EXOSC6, AHDC1, ATL1, LSR, WDR5B, ARPC5, MCRIP2, SMNDC1, ZC3H18, SHLD3, TSPAN31, OGA, H3C12, SLC38A7, HINFP, UTP20, SCAF4, DDT, TANK, SMIM8, STUM, ARFGEF2, HNRNPA3, USP45, TCEA2, PLPBP, ATAT1, DCAF1, PNN, RMND1, XTBD1, DDX39A, ZNF250, RBM15, U2AF2, SRSF7, FGFBP3, HOXB6, MAGEF1, PSMD6, AP4S1, PXMP2, PIK3AP1, RNPC3, SLC2A6, NUP155, DNAJC2, DOLK, FBN1, MEPCE, NUDT6, BCCIP, CEP89, ANKRD63, SLIT2, BRWD1, DNAJB11, DNM1, USP24, CEMIP2, PEX6, RBM26, GDPGP1, ARSB, HMOX1, POP5, SLC39A3, FBXO33, SF3B5, NBEA, FAHD1, TLE4, ATP6V1H, GBF1, H4C12, PURB, HDHD2, PSMA3, MRPL13, CLTC, ZNF419, TIMM8A, PSMD2, HNRNPH2, PIK3R4, LIN7C, BCKDHA, YBEY, MICA, NCBP2AS2, KLHL9, INA, PALM3, MED12L, ING5, C6orf120, TEX261, NUP188, HNRNPA2B1, PGM2L1, TNRC18, FRYL, GDAP1, TP53I3, CAMSAP2, ZNF580, CDC20, SFMBT1, CIP2A, DIP2A, MCOLN1, CSTF2, DHRS1, STMN3, PPP1R3E, COG8, SRRT, PCLAF, ARPC1B, WDR37, ACYP1, SPRYD4, NOL9, GMEB1, UBFD1, MRPS28, BCAP29, SBNO1, TUBB2A, PNO1, NDUFAF6, PDF, BECN1, UBQLN2, VTI1A, DMAC1, PBX3, MMAA, SLC35B3, DHX37, NFIX, PSMD1, CENPO, COMMD8, TAPBP, TUB, DNAJB4, ZBED8, RBM4, FASTKD5, SHISA2, MRPL36, RNF103-CHMP3, POMP, VAMP2, TIGD1, STK32C, SEH1L, VPS4A, C22orf39, TIMM29, ARID5B, RBBP5, RTN4R, PDCD6, AP5B1, POLR1G, POC1B-GALNT4, YAE1, PSME4, DHX9, ANKRD10, PPP1R3F, ACAD8, TRA2A, MAGOHB, NKX3-1, C1GALT1C1, UQCC6, RTL8A, HPS1, H2BC26, PTBP2, RPP14, ZNF594, MIB2, GATD1, ACTR3B, PFDN6, ATG16L1, RBM19, NR2F1, SPC24, HINT2, MYO1F, CCDC18, RFT1, FIRRM, USP32, HCFC1, MKRN3, DOCK4, ZNF654, JRK, ILKAP, CLPTM1, CFAP410, RADX, CAMKV, SYPL2, RAB3B, PIGM, PGBD5, C15orf40, ABHD6, ALYREF, FAM120C, ATP5IF1, WDR4, TCOF1, ZSWIM1, HOMEZ, HUWE1, HGF, ZNF852, CLSPN, HOXB8, TUG1, SPATA33, SLX4, ACAP1, SWSAP1, CHD3, SMIM12, RBM42, MAF, B3GAT3, TACC3, PPP6R1, RBM12B, SCAND1, RIMOC1, PSEN2, APOA1, ABHD14B, TEFM, ELAC1, BANP, C11orf68, DPH3, UBR1, ZNF174, FIZ1, UCHL1, RFXAP, GPRIN1, UGP2, GCSH, PDP2, EIF4ENIF1, HOXC6, H4C11, WNK3, ACTL6A, SDF2L1, POLR2K, LIG4, TM2D1, GDAP2, PRORP, BLOC1S4, VPS33B, LIPE, MRPS14, UQCC1, SLITRK3, RBM33, AFG2A, RC3H1, ALOX12, RBKS, EDC4, MUC16, NBEAL1, FAM241A, ARL10, WASHC5, SQSTM1, IL17RA, MND1, FITM2, MCM9, TMEM167A, UBE2V1, MSANTD2, MED7, GFOD2, AGO2, FBXL8, SAFB, VPS45, MTURN, A1BG, CD82, KPNA1, HSPA14, TTC13, PIGW, RNASEH2A, RAB4B, CNRIP1, RBM45, SPRYD3, CHST12, CSTF3, MRPL57, MPLKIP, PSMG4, DPP9, CALR, RFX2, MIMS2, HOXA11, EXOSC3, ZCCHC12, CASTOR2, LCP1, DIDO1, AKT1S1, PRPF8, LTO1, MLLT11, ACTR10, UBA3, SNRPD3, MBLAC1, RTL8C, PPP3CB, MAP1A, NFIA, FMC1, DPM3, LMNA, PYM1, ZBTB5, MAPRE1, SLF2, PLPP6, TMPPE, EPG5, MDN1, HOXB9, DHFR, SEC61G, RAB3C, CRELD1, PRC1, RNASEH2C, MELK, SLC39A1

Column: 41467_2026_77792_MOESM12_ESM.xlsx-Supp_Fig_22-Unnamed_1; 41467_2026_77792_MOESM12_ESM.xlsx-Supp_Fig_22-Unnamed_10; 41467_2026_77792_MOESM12_ESM.xlsx-Supp_Fig_22-Unnamed_19; 41467_2026_77792_MOESM12_ESM.xlsx-Supp_Fig_24-Unnamed_1
Genes (89): CHML, PFN2, RC3H1, VAMP2, B3GAT3, ARFGEF2, CAMSAP2, GBF1, ARV1, DOCK4, FMC1, PGM2L1, C1GALT1C1, ZNF654, JRK, ARL10, CADM4, TUG1, MKRN3, MBLAC1, PTBP2, UBR1, DCAF16, ACYP1, DNAJC2, ADAMTS1, HOXC9, PIGW, MAF, RAB39A, FRYL, RTL8C, MRPL36, USP24, MIMS2, ATAT1, STXBP5, C11orf68, ZNF608, AP5B1, TRNT1, WNK3, PPP1R3E, SMIM8, TRAPPC5, CARMIL2, ZNF594, NUP42, PDF, GATD1, AGO2, EXOSC3, RBM33, FUBP1, PPP1R3F, TIMM29, ANXA1, ZSWIM1, CIP2A, SRSF5, OGA, PSME4, FIRRM, PEX6, ZBED8, IFIT5, KIF5A, STMN3, LIPE, FITM2, JMJD6, FAHD1, MSANTD2, SPRYD4, MELK, RANBP6, CHAC2, ZRANB2, RTL8A, USP32, TTC14, DCAF1, ABHD14B, RADX, RBM26, HOXB6, TM2D1, VPS45, EIF4ENIF1

Column: 41467_2026_77792_MOESM12_ESM.xlsx-Supp_Fig_22-Unnamed_3; 41467_2026_77792_MOESM12_ESM.xlsx-Supp_Fig_22-Unnamed_12; 41467_2026_77792_MOESM12_ESM.xlsx-Supp_Fig_22-Unnamed_21; 41467_2026_77792_MOESM12_ESM.xlsx-Supp_Fig_24-Unnamed_5
Genes (438): PPP4R3A, CIP2A, MTMR10, FOXO1, THOC2, LCMT2, MEX3A, POLE, DDHD2, HRAS, PRPF39, SATB1, ARHGAP5, FITM2, UBLCP1, ENDOG, MIIP, CASP8AP2, SHCBP1, PDLIM2, DOP1A, MTMR6, JMJD6, PEX6, PTPN1, ROBO1, GPATCH2, MAPK8, MRNIP, PEAK1, ORC4, ATP13A3, RTL8C, ASAH1, CCNH, HMGCS1, IP6K1, RAB39A, FAM193A, MTCL2, PANK3, RIOK1, CIBAR1, HOXD11, TMEM223, ARHGAP21, VAMP2, CAMSAP2, CHAC2, KLC1, TMEM132A, ZNF594, KIF5C, BTBD9, RBM27, RAB4A, FBXO7, FBXL18, SMURF2, FUBP1, TRAPPC5, ATP6V0A1, ZNF608, USP24, RAPGEF5, CREBBP, ARV1, EIF2AK4, SLC25A29, MSX2, TAB2, DCAF1, WDR62, NMD3, CMTM6, RAD54L2, DNAJC2, FBXO46, KLHL42, HOXA9, PTPN3, EIF4ENIF1, ATAT1, PCID2, C3orf38, GTF2H2, TMEM186, OTUD5, PRPF38B, ALG2, TBCE, NUP42, NSUN2, LIPE, CYB5R4, ANKRD28, PTOV1, EXOSC3, ZNF277, ZBED8, COG2, AP4B1, RGPD8, USP34, POFUT2, C1GALT1C1, SLC12A7, JRK, MKRN3, IGFBP2, RETREG3, MFSD8, DHX36, SIMC1, SLC25A14, ARFGEF3, PPME1, TOP3B, RAD51C, PPP1R10, SYDE1, FCHO2, ALG3, TSEN34, FOXJ3, NDFIP2, DDX39B, ORC3, VPS45, TOPBP1, TIMM29, B3GNT2, LRP11, ATP6V1E1, CCND2, PPP2R2D, IPO8, LSG1, FAHD1, GCFC2, SQLE, GRK6, DIS3L, BCL2L1, C10orf88, CRMP1, PHF5A, OSBPL11, DOCK4, TM2D1, GBF1, ASPM, ZNF654, ECT2, DHX34, SALL1, NSUN5, RC3H1, MELK, AKAP8L, MTMR2, MAF, MAST3, BCL2L2, MIMS2, CLK1, SLC30A7, SRSF5, DST, ZUP1, CRTAP, MARK3, METTL18, SPECC1L, C2orf69, NAA30, THAP4, FRYL, SHPRH, ADAMTS1, RAVER2, EPHA2, OSBPL2, NUDT14, AGO2, EPHX2, EXT2, GATD1, SMIM8, HDAC1, MAP3K7, TTC14, UBR1, C7orf25, MORF4L2, CDC6, UBE2Z, PLD3, PIP5K1A, ZNF622, DHX16, ATG4B, OCRL, YRDC, MED23, RDH10, FHIP2A, MIGA1, PNISR, HOXB6, RADX, CNNM4, CADM4, ANKRD13C, RIOK2, DDB1, DDHD1, TROAP, BRF1, MTMR9, ZCCHC2, AMBRA1, LARP6, AP5B1, FNIP1, CAPN7, MARCHF5, ZBTB39, HOXC9, B3GAT3, MSANTD2, KCTD10, FIRRM, ICMT, ZNF773, DIPK2A, IPO7, ZZEF1, BICD1, CCNA2, ELOVL6, STXBP5, BCL11A, MORF4L1, PPP2R2A, LTN1, USP32, TUG1, CNOT7, P3H1, MFGE8, EIF4E2, SEC23B, BICC1, R3HDM4, ACYP2, FMC1, LAPTM4A, PDXP, NAE1, MBLAC1, RBM26, HEATR3, WDFY3, PAN3, COQ6, IFT122, UBR3, IPO13, DHX38, PLEKHF1, PTBP2, RMND5A, PCDH9, SPDL1, TRNT1, CSNK2A1, MRPL36, STMN3, RTN1, TMEM59, ATP6V0C, SEC24B, HABP4, SLC22A5, RNFT1, MNAT1, FEM1B, FSTL1, THEM4, RANBP6, HELQ, PIGW, SETD5, ARFGEF2, OGA, FBXO44, ANXA1, NCKIPSD, ABHD13, NCAPG2, PPP1R3E, IFFO1, KIF5A, PPFIA1, WDR45B, ATAD3B, LEPROTL1, CHML, DMWD, TANC1, DCAF4, ATP1A3, FAM219B, ABHD14B, ANTXR1, RTL8A, OBI1, TRRAP, EXOG, PDF, JAGN1, WNK3, SDAD1, TNRC6A, INTS15, LENG8, FBXO9, PYGB, NGLY1, SYN2, PIP5K1C, DCAF16, DNAJC13, KAT8, PHF20L1, ETFRF1, CNOT1, AGFG1, PFN2, LRRC8C, BTAF1, ABCC5, CIC, SCAI, SEC24A, YTHDF2, APC, U2SURP, CARMIL2, PSMG3, NF1, PLEKHH3, LRRC8A, DCAKD, MGAT5, QSOX2, UBR2, DROSHA, MARCHF7, KBTBD8, MSMO1, ACTR8, SYVN1, TNRC6B, PIK3C2A, MKLN1, PSME4, SYN1, GPAT4, FBXO3, APBB1, EXOSC9, ARL10, RGP1, GAN, ZRANB2, CNN2, CNOT10, ATR, TARS3, GNL3L, NKIRAS1, BRIP1, NDRG3, PPP1R3F, WHAMM, DUSP11, LUC7L3, SCNM1, IBTK, GPATCH11, PIAS1, SLC25A36, IFIT5, DGKD, APOOL, AKAP11, RBM33, AFF4, CYLD, MTMR8, GID4, SLC35E1, AP3D1, C11orf68, CASP2, EXOSC10, C2CD3, ZC3H11A, FAM120B, WDR83, ERP44, SPTY2D1, FABP3, HLTF, KHDC4, SACS, TRIO, SPRYD4, SMIM26, DYNC1LI2, PGM2L1, TNRC6C, DHX29, DUSP14, TSHZ1, SMAD4, PRRC2B, ELOVL4, TAPT1, PLD6, ALKBH1, ORC5, ZSWIM1, ACYP1, FLNA, MRS2

Column: 41467_2026_77792_MOESM12_ESM.xlsx-Supp_Fig_22-Unnamed_5; 41467_2026_77792_MOESM12_ESM.xlsx-Supp_Fig_22-Unnamed_14; 41467_2026_77792_MOESM12_ESM.xlsx-Supp_Fig_22-Unnamed_23; 41467_2026_77792_MOESM12_ESM.xlsx-Supp_Fig_24-Unnamed_3
Genes (458): YAE1, RBBP5, SF3B3, CAPN15, PLPBP, BAG5, FASTKD5, LMNA, HOMEZ, MMAA, YBEY, BRWD1, CADM4, HOXC11, JRK, WDR4, PALM3, MED7, CAMSAP2, DHRS1, SPIN2B, C15orf61, GFOD2, TSPAN31, NDUFAF6, FLVCR1, LRP2, PDIA3, PCLAF, COMMD8, TRA2A, DMAC1, NDUFAF1, ZNF771, NUDT6, MAT2A, CLN5, THAP10, RTL8C, COX20, CHMP1B, FITM2, SYMPK, PRPF8, TEX261, TP53I3, TCEA2, ACTL6A, RAB4B, VPS4A, SLC2A6, U2AF2, B9D2, PXMP4, FAM120C, EPHB3, PIK3AP1, ATG16L1, NR2F1, USP45, CNPY2, MSANTD2, ZC3H18, ARPC1B, DYNLRB1, PIGW, IFIT5, CEMIP2, ARL10, ABHD6, TUBB2A, CYCS, MRPL36, RPP14, JMJD6, MRPS28, HNRNPH2, SLF2, RNF103-CHMP3, UBA3, SLITRK3, CDC20, PTRH2, ATP6V1H, PRC1, EXOSC3, NKX3-1, RFXAP, ALOX12, ZNF668, ATAT1, RAB3B, CAMKV, UQCC1, FKBP7, PPP1R3F, MCOLN1, HSPH1, BCCIP, MRPL57, NOP2, ARID5B, USP32, SLX4, SRSF5, SNRPD3, TARDBP, HNRNPM, EIF4ENIF1, PHIP, ZNF174, PGM2L1, PXMP2, ZNF852, PBX3, SHLD3, ACTR3B, FIZ1, TIMM29, HNRNPR, PDCD6, DNAJC28, MBLAC1, MIB2, DPH3, ZNF589, SPATA33, DHX37, HOXB8, LIPE, RBM42, SLC43A2, HPS1, SSU72, SDF2L1, COG8, RNASEH2C, ST3GAL2, MTURN, A1BG, MAF, SPRYD4, RTN4R, NFIB, PSMD1, RRP12, MIMS2, BCKDHA, SEC61A2, ILKAP, UQCC6, RBM15, EDC4, FMC1, MTRF1L, SYP, MCRIP2, MAGOHB, RBM45, NDUFB6, ARV1, NUP155, HOXB9, DHX9, UBR1, STK32C, SLC39A1, MLLT11, STXBP5, HDGF, TYW2, ZNF419, RNASEH2A, ING5, MELK, USP24, MRPS17, ACAP1, RFX2, SLC25A53, MPLKIP, ATL1, CENPM, TTC14, TMEM167A, CHST12, CHAC2, PRORP, STMN3, MRPS14, ZNF552, CACNA2D2, AGO2, SEH1L, ZNF580, HMOX1, GDAP1, FRYL, PDF, TACC3, CHML, ACAD8, CNRIP1, NOVA2, SAFB, APOA1, DDT, FUBP1, HCFC1, PYM1, RIMOC1, FBN1, YTHDC1, CRELD1, PSMA3, CIP2A, MICOS10, HOXC6, SWSAP1, ACYP1, SFMBT1, WASHC5, NUP188, POLR1G, MEPCE, VPS45, ZSWIM1, ARPC5, CSTF2, PGBD5, PSMD2, ATP5IF1, RNF25, FAHD1, RSRP1, VPS33B, CSTF3, UBE2V1, SQSTM1, CD82, PNN, PSEN2, NAGPA, NFIA, SHISA2, MND1, HUWE1, PCF11, MUC16, ZBTB5, UTP20, POC1B-GALNT4, DOCK4, HOXA11, CCDC18, SMIM12, AFG2A, ELAC1, TRAPPC5, RANBP6, RBM33, FBXL8, HINFP, VAMP2, RBM12B, MCM9, KPNA1, CLPTM1, ZNF608, RNPC3, ZNF654, HOXB6, RFT1, RBM4, ZBED8, RTL8A, CRIPT, TIMM8A, XTBD1, CCDC39, ARFGEF2, GDPGP1, TTC13, C2orf76, PDP2, H3C12, SPC24, NOL9, CDK19, SRRT, AP5B1, RADX, VASP, CFAP99, SLC1A3, HNRNPA3, TCOF1, CASTOR2, RMND1, FBXL2, HNRNPA2B1, TMPPE, DHFR, AKT1S1, PPP6R1, ANXA1, SLC39A3, HDHD2, LIG4, CFAP410, GCSH, LSR, ZNF594, USP35, AHDC1, UBFD1, CEP89, TM2D1, PSME4, RBM19, XPNPEP3, IL17RA, MAPRE1, TAPBP, H2BC26, DNAJC2, DCAF1, RBKS, WNK3, ALYREF, HSPA14, GATD1, DDX39A, RC3H1, GBF1, TLE4, PTBP2, RAB39A, PSMD6, TUG1, UQCC5, PFN2, KLHL9, TEFM, HINT2, SLC38A7, PIK3R4, PFDN6, INA, H4C16, MKRN3, ZFPL1, RBM26, PIGL, FBXO33, HOXC9, DNM1, NBEAL1, GDAP2, ACTR10, B3GAT3, EPG5, SCAF4, ALDH1A2, ABHD14B, VTI1A, SCAND1, FAM241A, ZNF250, HGF, GET3, CLSPN, SFT2D1, ZRANB2, WDR37, PNO1, SYPL2, NBEA, AP4S1, OGA, TNRC18, PPP3CB, ANKRD10, WDR33, MRPL13, C22orf39, MED12L, SPRYD3, UCHL1, SBNO1, KIF5A, CALR, TUB, C15orf40, LIN7C, MICA, PPP1R3E, NLK, NUP42, SRSF7, EBNA1BP2, POP5, BECN1, PEX6, C1GALT1C1, UGP2, MAP1A, RAB3C, NFIX, MED27, DPP9, ARSB, OIP5, SMIM8, SEC61G, RCAN1, STUM, TTC7A, SMNDC1, GPRIN1, TRPM4, DCAF16, ZCCHC12, GALNS, BANP, DNAJB11, CARMIL2, DPM3, C11orf68, TRA2B, TRNT1, CLTC, EMC3, RBMXL1, PSMG4, LTO1, FAM91A1, POMP, SEC14L2, MYO1F, BCAP29, SLIT2, LCP1, SLC35B3, DIP2A, POLR2K, CHD3, DNAJB4, CENPO, FGFBP3, DIDO1, ADAMTS1, GMEB1, TANK, LAMP1, LRTM3, FIRRM, MDN1

Column: 41467_2026_77792_MOESM12_ESM.xlsx-Supp_Fig_23-Unnamed_5
Genes (485): ANKRD63, NDUFAF1, TRAPPC5, JMJD6, KIF5A, HPS1, USP45, HOXB9, ARFGEF2, GFOD2, ELAC1, PSMD2, ARID5B, DDX39A, DOLK, GATD1, UGP2, PDIA3, SMNDC1, HUWE1, LRTM3, PSEN2, ILKAP, PDCD6, SEH1L, PFN2, ZBED8, MEPCE, RBM26, DCAF1, C15orf61, FEM1A, ZCCHC12, UBR1, CAMKV, RFX2, CHST12, ARPC1B, CFAP99, C1GALT1C1, MED27, VAMP2, PALM3, NUP155, AFG2A, PLPBP, NR2F1, GDAP1, RNASEH2A, ZNF668, WDR37, DDT, ACTR10, VASP, SPATA33, CRIPT, RBM33, DIP2A, CFAP410, PCLAF, RSRP1, RFT1, MKRN3, HNRNPA3, ZNF594, FLVCR1, ZNF552, GBF1, SPC24, RBM15, CLTC, ZC3H18, CHMP1B, RCAN1, MMAA, SLIT2, HOXB6, PFDN6, ALOX12, ABHD6, PNO1, RAB3B, GET3, C15orf40, ZNF852, VTI1A, NDUFAF6, AP5B1, MTRF1L, ACTR3B, TP53I3, USP32, PPP3CB, NFIB, HGF, BANP, XTBD1, MRPS14, PPP6R1, SYMPK, UBA3, TRPM4, DCAF16, EXOSC6, NDUFB6, H4C2, SFMBT1, WNK3, RRP12, ACTL6A, HCFC1, USP24, TCEA2, UBQLN2, LIG4, SPIN2B, MELK, ACAD8, TANK, SLC25A53, H4C16, PHIP, LMNA, MTURN, AHDC1, SRSF7, SLC39A1, FAM120C, YAE1, DMAC1, MAGOHB, PRORP, RBM19, AP4S1, PTRH2, UBFD1, ZRANB2, DNM1, TAPBP, EPG5, FBXO33, ING5, PBX3, ARPC5, TRNT1, FMC1, EPHB3, CENPO, H4C4, NBEA, FBXL2, RBBP5, CEP89, ACYP1, PTBP2, NUP188, SEC61A2, TIGD1, FITM2, UFSP1, THAP10, SRRT, FIZ1, CSTF3, RBM12B, HOXC9, TYW2, CEMIP2, UBE2V1, COX20, RBM4, ZSWIM1, NCBP2AS2, RNASEH2C, PIK3R4, TUB, FBXL8, SPRYD3, SMIM8, TRA2A, RTN4R, ZNF250, B9D2, STUM, CAPN15, SBNO1, POLR2K, SQSTM1, ATG16L1, XPNPEP3, SFT2D1, STMN3, GALNS, ARV1, OIP5, NUDT6, EDC4, CALR, PDP2, ZNF580, YBEY, CLN5, ARL10, IFIT5, BCKDHA, CCDC39, FAHD1, VPS33B, RNF103-CHMP3, HEXIM1, TARDBP, UQCC1, COMMD8, DNAJB11, ST3GAL2, HINFP, CLPTM1, ZFPL1, C2orf76, CDC20, MCRIP2, ACAP1, SPRYD4, PPP1R3F, NLK, HNRNPA2B1, DIDO1, TRA2B, PYM1, RAB6D, CRELD1, TIMM29, RBM45, DNAJC2, MICOS10, ARSB, TTC14, MRPS17, CIP2A, STK32C, HOXA11, FOXC1, HNRNPH2, BECN1, HOMEZ, TUBB2A, ZBTB5, MICA, RTL8C, YTHDC1, FAM91A1, H2BC26, NFIX, ABHD14B, FBN1, RNF25, HINT2, MRPL57, SYP, FUBP1, PSME4, OGA, DNAJC28, CADM4, SLITRK3, SSU72, HNRNPM, TLE4, BCCIP, PURB, DPH3, TMEM167A, LTO1, TUG1, NOVA2, PSMD6, MSANTD2, CDK19, H4C12, MPLKIP, IFT70A, ZNF174, MAF, RTL8A, BLOC1S4, CHAC2, UQCC5, NUP42, UTP20, WDR4, DPP9, ATP6V1H, RAB39A, RANBP6, PEX6, DHRS1, TM2D1, GDPGP1, UCHL1, NOL9, PIGW, MRPL36, LRP2, NBEAL1, SDF2L1, USP35, DOCK4, SEC14L2, HSPH1, C22orf39, COG8, SNRPD3, LCP1, SCAF4, PSMA3, H4C11, APOA1, AGO2, CASTOR2, PGM2L1, DHFR, VPS45, PLPP6, LIN7C, NKX3-1, SLC43A2, CD82, RIMOC1, RMND1, MRPL13, MCM9, SWSAP1, HNRNPR, CENPM, ZNF654, GDAP2, SAFB, FASTKD5, MAGEF1, SCAND1, U2AF2, HOXC11, DYNLRB1, DPM3, WDR33, RPP14, MED7, ALDH1A2, NAGPA, EMC3, RBM42, TTC13, JRK, MIB2, SF3B5, CCDC18, AKT1S1, POLR1G, HDHD2, STXBP5, WDR5B, H3C12, TACC3, HSPA14, SLC2A6, CARMIL2, FKBP7, HMOX1, ATAT1, MIMS2, PIGL, LAMP1, MCOLN1, SLC39A3, SF3B3, RADX, HOXB8, TSPYL4, POP5, WASHC5, PIGM, A1BG, RC3H1, ZNF608, SHLD3, GPRIN1, GCSH, SLX4, MED12L, MAPRE1, PRC1, EIF4ENIF1, SYPL2, CYCS, CSTF2, PPP1R3E, CNRIP1, BAG5, ALYREF, SMIM12, PGBD5, UQCC6, PIK3AP1, PCF11, TMPPE, ADAMTS1, RNPC3, MYO1F, RAB3C, FIRRM, H3C2, ATP5IF1, LIPE, CHD3, RBKS, TSPAN31, DHX9, B3GAT3, CLSPN, TCOF1, PDF, ZNF419, ANXA1, HDGF, CAMSAP2, MAT2A, BCAP29, C11orf68, PXMP4, PXMP2, RFXAP, ATL1, EBNA1BP2, NOP2, FRYL, SLC35B3, SLC38A7, MDN1, IL17RA, TNRC18, TTC7A, TIMM8A, ZNF589, VPS4A, TEX261, EXOSC3, POC1B-GALNT4, BRWD1, MBLAC1, SEC61G, PSMG4, HOXC6, C6orf120, LSR, MRPS28, CACNA2D2, MLLT11, PNN, SHISA2, ANKRD10, SLF2, ZNF771, NFIA, CHML, FAM241A, FGFBP3, SRSF5, SLC1A3, POMP, MND1, H3C10, CNPY2, DHX37, DNAJB4, MAP1A, RBMXL1, TEFM, GMEB1, KPNA1, PSMD1, PRPF8, KLHL9, RAB4B, PNMA1, INA
